Paper: PMC10828502
Gene lists read by software from the paper's tables and supplementary files (Rummagene). Names were converted to human gene symbols, whatever the organism studied; row order is not kept.

Column: 41467_2024_44994_MOESM1_ESM.pdf-2-Target
Genes (11): IL24, ID1, WNT5A, MKI67, STAT1, S100A9, SERPINB3, TBX3, CXCL8, S100A8, CEBPB
